Gene lists read by software from the paper's tables and supplementary files (Rummagene). Names were converted to human gene symbols, whatever the organism studied; row order is not kept.

Genes (83): ABCC5, ABHD12, ACP2, ADISSP, APOBEC3H, ASCL2, B3GAT1, BDKRB2, BEND5, CASZ1, CCDC146, CENPE, CHMP7, CRELD2, CXCR5, CYBRD1, DAB2, DEFA1B, DEFA4, DGKQ, DLK2, EZH2, FAM13B, FAM50B, FBLN5, FNIP2, GCC2, GTF3C6, HAPSTR1, HAUS8, HOOK1, INPP4A, KAT5, KCNAB2, KLHDC4, KLHL12, KRTAP10-2, LAT2, LUC7L2, MAP3K7CL, MCOLN2, MDH2, METTL22, MRGBP, MT1E, MT1X, MTMR11, NSMF, ODF2, OGFOD3, OSBPL8, OSER1, PAPSS1, PCDHGB6, PHF19, PKP4, PLA2G7, PLCXD1, PLGLB1, PMVK, PPT1, PTTG1, RAB3IP, RANBP1, RBMS1, RPL39L, RRP7A, SAMD3, SDHC, SFXN3, SHISA4, SKAP2, STK4, STX6, TAP2, TNFRSF14, TNFSF4, TRIB1, TRO, TSC22D1, TSEN54, TSPAN17, TSTD1
Column: pone.0256442.s008.xlsx-Sheet1-Gene_name
Caption: The 100 probes with the lowest p-values in single-gene linear models (case-control) of gene expression in blood samples collected ≤3 years before diagnosis (34 pairs).The presented p-values are not adjusted for multiple testing. All FDR q-values >0.96.(XLSX)  Click here for additional data file

Genes (82): ABCB7, ABHD8, ACTL7A, AIM2, APC2, ARHGAP27, ARID1B, ARMCX1, ATG10, C19orf18, C5orf63, CFI, CHMP7, CSRNP1, CTNNA1, CUL7, CYP1B1, DST, ENTHD1, ENTPD8, ESX1, EVI2B, FUT7, GBP6, GCNT3, GNAS, GPR162, GTF2F2, HDAC3, HHIP, HK2, HMGB2, IL17RA, IL1B, IL4, KCNMB1, KCTD4, KISS1, LIME1, LRPPRC, LYAR, MAPT, MARCHF1, MAS1L, MEPE, MMP10, MPHOSPH9, MRPL2, MTA2, MTSS1, NAV1, NAXE, NCALD, NOP14, NTF4, PAG1, PC, PI4KA, POMP, PROM2, RCC1L, RELL2, RFPL3, RNF115, SCARA5, SCML2, SKAP1, SLC16A6, SLC16A7, SPACA5, SRC, SREBF1, SRSF6, STAB1, TAF15, TCP1, TMOD4, TMSB4X, TNF, TSG101, WDR90, ZNF182
Column: pone.0256442.s012.xlsx-Sheet1-Citation_and_genes
Caption: EOC group contained expression values for 42 of the 86 genes from relevant publications. **S9 Table**  Summary of tests of genes identified in published functional genomics studies.Results from targeted tests of single genes identified in published studies investigating gene expression in peripheral whole blood or DNA methylation in circulating leukocytes from women with epithelial ovarian cancer.(XLSX)  Click here for additional data file

Genes (79): AGMAT, ALB, ANKRD16, AP4E1, ASAP1, ASGR2, ATMIN, ATP6V1B2, BTN3A2, CALU, CCDC28B, CD163, CD300LB, CD33, CD7, CD82, CD93, CDK5R1, CEP78, CRYZL1, CTSH, CUL1, CYBRD1, CYSLTR1, DNAJA3, ENSA, EZH2, FBLN5, FBN2, FCGR3B, FES, GABPB2, GIMAP5, HAGHL, HERC1, HMOX2, IGSF6, IKBIP, IL13RA1, JDP2, KCTD12, KDM3B, KLHDC4, LINS1, LRRC56, LTBR, MEF2C, MPPE1, MTFMT, PAK1, PDE1B, PI3, PLCXD1, PLXDC2, PPT1, RBMS1, RFFL, RPGRIP1, RPL8, RYBP, SAMD3, SCPEP1, SERPINE2, SFXN5, SLC49A4, SLC7A7, SPEN, STX6, TAOK1, TCERG1, TKT, TMEM154, TNFSF4, TSEN54, TXNL4B, USF1, WDR97, ZBTB49, ZNF195
Column: pone.0256442.s007.xlsx-Sheet1-Gene_name
Caption: The 100 probes with the lowest p-values in single-gene linear models (case-control) of gene expression in blood samples from cases of serous epithelial ovarian cancer (45 pairs).Almost all serous cases were metastatic. The presented p-values are not adjusted for multiple testing. All FDR q-values >0.96.(XLSX)  Click here for additional data file

Genes (78): ABCC5, AP4E1, APOBEC3G, ATMIN, B3GAT1, BORCS7, CD163, CD300LB, CD8A, CD93, CDC14A, CDK5R1, CENPE, CHKA, CLN6, CNST, CRYZL1, CTSH, CYBRD1, CYSLTR1, DIABLO, DIAPH2, ENSA, ETFA, EZH2, FAM156A, FBLN5, FCRL6, GMCL1, GZMH, HAGHL, HMBOX1, HMOX2, HTRA2, IER3, INPP4A, KCTD12, KIAA1671, LAIR2, LAT2, LINS1, LLPH, LPP, LRRC56, MAGEH1, MPPE1, NAA35, NFAT5, NR4A2, PATJ, PDE1B, PKP4, PLA2G7, PPT1, PRICKLE1, PSAT1, RAB11FIP5, RABIF, RFFL, RMND1, RPL39L, RPL8, SAMD3, SERPINB8, SLC36A4, SLC7A7, STK24, STX6, TAOK1, TECPR1, TIMM10B, TMEM154, TXNL4B, UBE2E2, USF1, WDR97, WSB1, ZNF235
Column: pone.0256442.s005.xlsx-Sheet1-Gene_name
Caption: cases and controls (S1 Fig) and multidimensional scaling of pairwise distances between case-control pairs (**S2**)  The 100 probes with the lowest p-values in single-gene linear models (case-control) of gene expression in blood samples from cases of epithelial ovarian cancer (66 pairs).The presented p-values are not adjusted for multiple testing. All FDR q-values >0.96.(XLSX)  Click here for additional data file

Genes (78): AP4E1, APOBEC3G, ASGR2, B3GAT1, BORCS7, C12orf43, CACTIN, CCNY, CD2, CD300LB, CD3E, CD82, CD8A, CD93, CDC14A, CDK5R1, CENPE, CHKA, CLN6, CPT1B, CRYZL1, CTSH, CYBRD1, CYSLTR1, DSTYK, EEF1G, ENSA, EXOSC8, EZH2, FBLN5, FCGR3B, FCRL6, GABPB2, GIMAP5, GMCL1, HAGHL, HMOX2, IL13RA1, KCNAB2, KCTD12, KLHDC4, LCK, LGR6, LRRC56, LTBR, MEF2C, MOSPD2, MPPE1, NFAT5, NR4A2, PDE1B, PLA2G7, PLCXD1, POLE, PPT1, PRICKLE1, PUS1, RABIF, RBMS1, RHOQ, RPGRIP1, RPL8, SAMD3, SCPEP1, SFT2D2, SLC7A7, STX6, TAOK1, TCF7, TCTN1, TERF1, TIMM10B, TMEM154, TXNL4B, UBE2E2, WDR97, WSB1, ZNF195
Column: pone.0256442.s006.xlsx-Sheet1-Gene_name
Caption: lowest p-value was observed in metastatic EOC (FBLN5; log2FC = 0.07, p = 0.0002) (**S3 Table**)  The 100 probes with the lowest p-values in single-gene linear models (case-control) of gene expression in blood samples from cases of metastatic epithelial ovarian cancer (56 pairs).The presented p-values are not adjusted for multiple testing. All FDR q-values >0.96.(XLSX)  Click here for additional data file

Genes (83): AGO2, ALKBH3, AMMECR1, ANXA11, AP1G1, AZU1, BOLA3, BORCS7, CAST, CCDC149, CCS, CCT2, CCT8, CD163, CD33, CD93, CEP41, CHORDC1, CLN6, CRYZL1, CTSG, DIP2C, DNAJC24, EEF1A1, EEF1G, ELANE, ENSA, ETS1, EXOSC8, FAM209B, FOSL2, FOXJ3, GABARAP, GLO1, GP9, HABP4, HMBOX1, ICAM1, IL18BP, ITPK1, KCNH3, KIFC3, LEF1, LINS1, MACROH2A1, MAP4, MAPKAPK5, MAX, METAP1, METTL21A, MGA, MOB4, MPST, MRPS30, NFAT5, NUP88, PATJ, PF4V1, PIGH, PMS2, PRPS1, PSAT1, PSMD2, PXK, RAMAC, RERE, RIC8B, SCAP, SERPINB8, SMYD4, SUOX, TAOK1, TMEM185A, TOM1L2, TRPC4AP, TSPAN9, USF1, VCL, WEE1, XXYLT1, ZIK1, ZNF613, ZNF7
Column: pone.0256442.s009.xlsx-Sheet1-Gene_symbol
Caption: identify any genes differentially expressed between cases and controls (FDR q-values ranged from 0.96–0.99; S2–**S6**)  The 100 probes with the lowest p-values in single-gene linear models (case-control) of gene expression in blood samples collected >3 years before diagnosis (31 pairs).The presented p-values are not adjusted for multiple testing. All FDR q-values >0.96.(XLSX)  Click here for additional data file

Genes (80): AAK1, AKAP11, ANKRD36, ANKRD36B, B3GAT1, BEND5, BORCS7, CAPN12, CBLB, CBX7, CCR6, CD247, CD82, CDC14A, CENPE, CIB1, CLN6, CNOT1, CNST, COA4, CREB3L2, CXXC5, CYSLTR1, DDX39A, DNAAF5, DNMT3A, ENSA, EZH2, FAM156A, FAM50B, FANCE, FAR2, FBLN5, FCRL3, FKBP1A, HACD3, HMBOX1, IAH1, MED17, METTL22, MRPL2, NCEH1, NIPAL3, NKAP, NUCKS1, NUP205, OPN3, PKP4, PLEKHA1, PPP1R16B, PSAT1, PSMC1, RBMX, RMND1, RNF125, RNF216, RO60, RORA, SAE1, SFT2D2, SH3KBP1, SLX4IP, SMAD3, SPIN1, SRFBP1, STX12, TAOK1, TAPBP, TATDN1, TCEAL3, TCF20, TIMM10B, TYW1B, UNG, UTP4, WNT10A, ZDHHC14, ZDHHC8, ZMYND8, ZNF235
Column: pone.0256442.s010.xlsx-Sheet1-Gene_symbol
Caption: lowest p-values resulting from the unadjusted and adjusted models of all EOC (S2 and **S7**)  The 100 probes with the lowest p-values in single-gene linear models (case-control) of blood samples from all cases of epithelial ovarian cancer (EOC) (66 pairs) in models adjusted for leukocyte populations.Adjusted for estimated fractions of resting mast cells, plasma cells, neutrophils, monocytes, and CD8+ T cells (S1 Table). The presented p-values are not adjusted for multiple testing; all FDR q-values >0.96.(XLSX)  Click here for additional data file

Paper: PMC8396762
